Paper: PMC5798844
Gene lists read by software from the paper's tables and supplementary files (Rummagene). Names were converted to human gene symbols, whatever the organism studied; row order is not kept.

Column: pgen.1007169.s011.xlsx-Sheet1-Gene
Caption: at 60°C each, followed by dissociation curve analysis. Primer sequences can be found in **S8 Table**  List of primer sequences for RT-qPCR.Primer sequences for the constituents of eIF2α signaling pathway, and the top 5 DEGs from the striatum and cerebellum of Thap1+/- or Thap1C54Y/+ relative to WT.(XLSX)  Click here for additional data file
Genes (6): ATF4, DDIT3, EIF2A, EIF3K, EIF4B, RPS6
